Gene lists read by software from the paper's tables and supplementary files (Rummagene). Names were converted to human gene symbols, whatever the organism studied; row order is not kept.

Genes (37): PES1 NCAPH DENND4B EEF1AKMT2 CPNE1 NECTIN2 TESC CRTC2 APOE CREB3L4 SMC2 RNFT2 DPP4 ITPRIPL1 SPAG4 PHF20 FAM53B RBM12 MSRB3 HRK ZNF623 FBXW8 GNS APOC1 ASTN2 RBM39 TOMM40 SLC4A10 WIF1 ROMO1 NFS1 GATAD2B LEMD3 SLC39A1 TBC1D30 MAST4 ABRAXAS2
Column: ncomms13624-s2.xlsx-Supp_Table_6-Supplementary_Data_6_Gene-based_association_tests_for_all_genes_with_P_1x10-4_calculated_using_the_GATES_test_in_KGG
Caption: Supplementary Data 1Demographic description of cohorts included in the analysis

Paper: PMC5253632
